Source: Rummagene, which extracts columns of genes from supplementary tables. Genes are given as human symbols even where the study used another organism, and not in the table's order.

Genes (5): ADH1B, ADH1C, DIO1, DRD2, GCKR
Column: 41467_2019_9480_MOESM11_ESM.xlsx-Sheet1-Unnamed_3
Caption: a covariate identified five GWS loci in EAs and one in AAs (Supplementary Data **8**)  Supplementary Data 8

Genes (11): ADH1B, ADH1C, ADH6, BAHCC1, EIF4E, FTO, GCKR, H2AZ1, IGF2BP1, KCTD16, SLC39A8
Column: 41467_2019_9480_MOESM10_ESM.xlsx-Sheet1-Unnamed_3
Caption: identified 10 GWS loci in EAs and 2 GWS loci in AAs (Supplementary Data **7**)  Supplementary Data 7

Paper: PMC6445072
